Paper: PMC8641056
Gene lists read by software from the paper's tables and supplementary files (Rummagene). Names were converted to human gene symbols, whatever the organism studied; row order is not kept.

Column: WJG-27-7687.nxml--Unnamed_0
Caption: classification results of the TCGA-STAD WSIs are presented in Figures 2 to 6 for CDH**1**  Accuracy, sensitivity, specificity, and F1 score of the classification results of mutation prediction models for the The Cancer Genome Atlas datasetsTCGA Frozen Tissue SlidesCDH1ERBB2KRASPIK3CATP53TCGA FFPE Tissue Slides
Genes (5): CDH1, ERBB2, KRAS, PIK3CA, TP53
